Paper: PMC10991378
Source: Rummagene, which extracts columns of genes from supplementary tables. Genes are given as human symbols even where the study used another organism, and not in the table's order.

Column: 41598_2024_54607_MOESM1_ESM.xlsx-Supp_Tab_10a-Overlapped_Transcript_Factor_Binding_peaks_Evidence_measured_by_ChIP-seq_CistromeDB_20181120_DeepBlueR_V1_0_GTRD_2020-06_EpiMap_2021-01-11
Genes (8): EP300, MYB, POLR2A, SMC3, TCF4, TCF7L1, ZNF382, ZNF506

Column: 41598_2024_54607_MOESM1_ESM.xlsx-Supp_Tab_10b-Unnamed_3
Genes (24): DPF2, ELF1, EP300, FOSL1, FOXM1, GATAD2A, HDAC1, IKZF1, MAX, MNT, MXI1, NFIC, NKRF, PATZ1, PML, POLR2A, PRDM1, SIN3A, SMARCB1, WT1, ZNF148, ZNF213, ZNF24, ZNF366
